Paper: PMC8406237
Source: Rummagene, which extracts columns of genes from supplementary tables. Genes are given as human symbols even where the study used another organism, and not in the table's order.

Column: mbio.01380-21-sd001.xlsx-Human-Gene_1
Genes (26): TK1, TRAPPC2, TRAPPC11, POSTN, MIS12, PLA2G4D, TRAPPC12, TRAPPC8, CLIC2, TRAPPC13, TRAPPC3L, TRAPPC4, FASN, TRAPPC3, TRAPPC1, SERINC3, TRAPPC10, TRAPPC2B, SPATA4, TRAPPC6B, TRAPPC6A, TRAPPC9, ABRA, TRAPPC2L, ECHS1, CENPE

Column: mbio.01380-21-sd001.xlsx-Human-Gene_2
Genes (15): TRAPPC9, TRAPPC5, TRAPPC6B, TRAPPC10, TRAPPC8, TRAPPC12, TRAPPC3L, TRAPPC4, TRAPPC11, TRAPPC3, PLA2G4D, TRAPPC2, TRAPPC2L, TRAPPC1, TRAPPC6A
